Paper: PMC6434979
Gene lists read by software from the paper's tables and supplementary files (Rummagene). Names were converted to human gene symbols, whatever the organism studied; row order is not kept.

Column: ooy050.nxml--Gene_symbol
Genes (20): PRDM10 APBA1 NAE1 APLP1 BACE1 UBC APBA3 NCSTN KAT5 APLP2 TSPO BLMH SHC1 CP ALB APBA2 GEN1 EGFR TP53 NOTCH1
